Paper: PMC8435834
Source: Rummagene, which extracts columns of genes from supplementary tables. Genes are given as human symbols even where the study used another organism, and not in the table's order.

Column: Table_2.xls-Supplementary_Table_2-Unnamed_3
Caption: (Benjamini-Hochberg corrected p-value <0.05) were identified in post- vs. pre-treatment biopsies collapsed across treatments (**Supplementary Table S2**)  Click here for additional data file
Genes (1016): ABCB5, ABHD3, ABLIM1, ACKR4, ACP2, ACP3, ACSL3, ACSL5, ADAM8, ADAP1, ADGRE2, ADGRL3, AGFG1, AHCYL1, AHNAK, AIF1, AKAP12, ALDH3A2, ALOX5, ALPK1, ALS2, AMOTL1, ANGPTL1, ANKRD22, ANKRD50, ANO9, ANTXR1, AOAH, APBB2, APOBEC3B, APOBEC3F, APOBEC3G, APOL2, APOL3, APOL6, APPBP2, AQP3, AQP9, AR, ARAP2, ARB2A, ARHGAP24, ARHGAP32, ARHGAP35, ARHGAP4, ARHGAP9, ARHGDIB, ARHGEF10, ARHGEF18, ARHGEF19, ARHGEF4, ARHGEF40, ARMCX1, ARMCX4, ARMH4, ARNT2, ARPC1B, ARPP19, ASB1, ASGR2, ATG14, ATL3, ATM, ATP1B1, ATP6V1B2, AVIL, B3GLCT, B4GALT1, BATF, BAZ1A, BCL11A, BCL2A1, BCL3, BEND5, BICRAL, BIRC3, BIRC5, BMPR1A, BNC2, BPTF, BRD3, BSDC1, BTBD7, BTF3L4, BTLA, BTN2A2, BZW1, C15orf61, C1GALT1, C1QA, C1QB, C1R, C1RL, C1orf162, C1orf21, C3orf18, C4BPB, C6orf136, CAB39L, CACNA1A, CALD1, CALHM6, CAMK1D, CAP2, CAPN6, CAPZA1, CARD11, CARD16, CASC3, CASK, CASP1, CASP4, CASP9, CATSPERT, CBY1, CCDC127, CCDC136, CCDC146, CCDC50, CCL19, CCL2, CCL20, CCL8, CCNI, CCR2, CCSER2, CCT8, CD14, CD163, CD180, CD1D, CD2, CD247, CD300LF, CD3D, CD40, CD48, CD52, CD53, CD68, CD72, CD86, CD96, CDADC1, CDC14B, CDC42BPA, CDC42SE1, CDC7, CDCA5, CDCA7, CDCA8, CDKN1C, CDKN3, CDPF1, CEBPD, CELF1, CFB, CH25H, CHCHD7, CHEK1, CHFR, CHI3L1, CHI3L2, CHML, CHMP4B, CHST15, CIITA, CISH, CLCN4, CLEC4D, CLEC7A, CLIC6, CLMN, CLPTM1L, CLSTN3, CLU, CMKLR1, CMTM4, CNDP2, CNRIP1, COA4, COG8, COL1A1, COL1A2, COL5A3, COL6A6, COPRS, CORO1A, CORO2B, COX19, CP, CPA3, CPEB1, CPLANE1, CPVL, CR1, CRABP2, CREM, CRTAP, CRY2, CSF2RA, CSF2RB, CSF3R, CST7, CTBP1, CTDSP1, CTDSPL, CTHRC1, CTLA4, CTSB, CTSC, CTSS, CUL4A, CXCL1, CXCL11, CXCL6, CXCR6, CXorf38, CYBC1, CYFIP2, CYP1B1, CYRIB, CYS1, CYTH3, DAAM1, DAG1, DAPP1, DCLK1, DDHD2, DDR2, DEF6, DENND2A, DENND2D, DENND5A, DENND5B, DEPDC1B, DGCR6L, DIP2C, DLG1, DLG5, DLGAP4, DNAJC18, DOCK1, DOCK8, DOK3, DOK5, DORIP1, DPP3, DPT, DPYD, DPYSL3, DSC2, DST, DSTN, DVL3, DYNC1I2, DYNC1LI2, E2F1, EARS2, EBF1, EBF3, ECM2, ECPAS, EDEM2, EDIL3, EFCAB14, EFHD2, EHD2, ELL2, EMID1, EML2, EMX2, ENAH, ENPP6, ENTPD1, ERLIN2, ESYT2, F13A1, FAM149A, FAM20A, FAM20C, FAM241B, FAT1, FBXL13, FBXL20, FBXL7, FBXO2, FBXO30, FBXO41, FBXO5, FCER1G, FCGR2C, FCGR3B, FCN1, FEM1C, FERMT3, FGFR1, FHOD3, FKBP9, FLNC, FLVCR2, FN1, FNDC1, FNDC5, FOXN3, FOXP1, FPR1, FPR2, FRMD7, FRZB, FTO, FYB1, GAB1, GADD45B, GALNT16, GANAB, GARRE1, GART, GBP1, GBP2, GBP5, GCA, GGTLC2, GINS2, GINS4, GK, GK3, GLCCI1, GLI2, GLRX, GMFG, GMIP, GNAS, GNG10, GOLGA2, GPATCH8, GPC4, GPR171, GPR18, GPR180, GPR183, GPR37L1, GPR84, GPRASP3, GPSM2, GPSM3, GRAMD2B, GRIN2A, GSDME, GSK3B, GSTM3, GTPBP4, GXYLT2, GZMB, GZMH, H2AC11, H2AZ1, H2BC12, H4C11, H4C3, HABP4, HAGHL, HAPLN3, HAVCR2, HCFC1R1, HCK, HCLS1, HDAC1, HEATR3, HECTD2, HERC1, HEY2, HIBADH, HIC1, HIF1A, HLA-A, HLA-B, HLA-C, HLA-DOA, HLA-DPA1, HLA-DRB4, HLA-E, HLA-F, HLA-G, HLF, HMMR, HOXA10, HOXA5, HOXC5, HOXC9, HOXD8, HP, HPS5, HS3ST3B1, HSPA2, HSPA6, HSPB2, HSPB8, HSPD1, HUNK, ICAM1, ICOS, ID2, IER2, IER3, IFI16, IFITM1, IFITM2, IFITM3, IFNAR2, IFT38, IFT54, IGDCC4, IGFLR1, IKZF1, IL10RB, IL11RA, IL15RA, IL17D, IL17RA, IL17RD, IL18BP, IL18RAP, IL1B, IL1R1, IL21R, IL27RA, IL2RA, IL6, IL7R, INMT, INPP5A, IRF1, IRF2, IRF2BP2, IRS1, ITGA11, ITGAL, ITGB1BP1, ITGB2, ITGB5, ITGB8, ITIH5, ITPKB, IVNS1ABP, JAK2, JAK3, JAML, JARID2, JMJD6, JUNB, JUND, JUP, KAT6B, KATNAL1, KCMF1, KCND3, KCNJ15, KCTD1, KDM5B, KERA, KIF13A, KIF18B, KIF3A, KIZ, KLF7, KLHDC10, KLHDC2, KLHL36, KMO, KPNA2, KPNA4, KRIT1, KRT78, KYNU, LAIR1, LAMA4, LAMC1, LAMP3, LAPTM5, LARS1, LATS2, LBP, LCAT, LCK, LCP2, LDAF1, LEFTY2, LGALSL, LGI2, LIG4, LILRB1, LIMD2, LINS1, LIX1L, LMNB1, LNPK, LPP, LRIG1, LRP3, LRP6, LRP8, LRRC17, LRRFIP1, LRRN3, LSM14A, LST1, LY6G6D, LY75, MAD2L1, MAGEH1, MAGI2, MAP3K20, MAP3K8, MAP4, MAP4K4, MARCHF1, MAST4, MCEMP1, MCF2L, MCL1, MCTP2, MCU, ME2, MEAK7, MED13L, MEF2C, MEST, METAP1D, METTL1, MEX3B, MFAP4, MFSD12, MFSD2A, MIDEAS, MILR1, MIMS2, MITF, MKI67, MMP2, MNAT1, MOG, MORC4, MPDU1, MRPL2, MS4A2, MS4A4A, MSL3, MSX1, MT1E, MT1F, MT1G, MT1H, MT1HL1, MT1X, MT2A, MTA3, MTFR2, MTHFD2, MTMR11, MTURN, MTUS1, MUC1, MXRA7, MXRA8, MYDGF, MYH10, MYLIP, MYO10, MYO1F, MYO1G, MYO7A, MYO9A, NAALADL2, NABP1, NADK, NAIP, NAMPT, NBPF1, NCALD, NCAPD3, NCOR2, NEDD9, NELL2, NENF, NEURL2, NFE2L1, NFIA, NFIB, NFIL3, NFIX, NFKB2, NFKBIZ, NHSL1, NIFK, NKG7, NLRC4, NMNAT2, NNMT, NOC2L, NOP56, NPL, NR2F2, NR3C1, NREP, NSD3, NSF, NT5DC1, NT5E, NTM, NTRK2, NUDT4, NUDT5, NUP210, NUTF2, OBSL1, OGFOD3, OGN, OLFML1, OLFML2A, ORMDL2, OSBPL2, OSBPL6, OSMR, OSR1, P2RY8, PACS2, PACSIN3, PALLD, PAPPA, PARVA, PARVG, PBX1, PBX2, PBX3, PCDH7, PCMTD1, PCNA, PCSK1, PCYOX1, PDCD11, PDE4A, PDE7B, PDIA3, PEBP1, PEG3, PELI2, PENK, PER3, PEX3, PFN2, PGM5, PHF2, PHLDB2, PHYH, PHYKPL, PIF1, PIK3CD, PKD1L2, PLA2G2A, PLA2G2D, PLA2R1, PLAC8, PLAC9, PLAU, PLCB4, PLCE1, PLCXD2, PLEK, PLEKHA5, PLP1, PLSCR1, PLXDC1, PMEPA1, PMM1, PNKD, PNMA6A, POGZ, POMGNT2, POU2F1, PPA1, PPARD, PPFIBP1, PPIF, PPM1A, PPP1R3B, PPP1R3C, PPP2R3A, PPP2R5E, PRAM1, PREX1, PRF1, PRKAB2, PRKCB, PRND, PROCR, PRR13, PRR14L, PRRG3, PSMB10, PSMB8, PSMB9, PSME2, PTHLH, PTPN14, PTPN18, PTPN2, PTPN21, PTPN7, PTPRC, PTPRJ, PXMP4, PYHIN1, QTMAN, RAB20, RAB23, RAB27A, RAB2A, RAB30, RAB35, RAB40B, RAC2, RAD1, RALA, RALGDS, RARRES1, RARS2, RASAL2, RASAL3, RASGRP2, RASSF4, RASSF5, RASSF9, RBFOX2, RBMS3, REEP1, REL, RELB, RELT, RERE, RFC1, RGN, RGS11, RHBDF2, RHOBTB1, RILPL1, RMND5A, RNASEH1, RNF115, RNF144A, RNF149, RNF182, RNF44, RNFT1, RPA1, RPL22L1, RPN2, RPS15A, RPS6KA2, RRM2, RUNX1T1, S100A12, S100A13, S100A8, S100A9, SALL2, SAMD14, SAMD9, SASH3, SAT1, SBNO2, SCO2, SCUBE2, SDF2L1, SDS, SDSL, SEC22A, SECTM1, SELE, SELL, SEMA3B, SEMA5B, SENP5, SEPHS1, SERINC3, SERPINA1, SERPINB9, SERPINF2, SERTAD4, SESTD1, SETBP1, SFT2D1, SFT2D3, SFXN2, SGCD, SH3BP2, SH3D19, SH3GLB1, SHOX2, SIGLEC10, SIX1, SKI, SLA, SLA2, SLAMF8, SLC11A1, SLC12A7, SLC12A9, SLC16A2, SLC16A3, SLC25A19, SLC25A45, SLC27A2, SLC2A3, SLC2A5, SLC38A10, SLC39A14, SLC39A8, SLC40A1, SLC43A2, SLC46A1, SLC48A1, SLC7A5, SLCO2A1, SLCO2B1, SLIT3, SMAD2, SMAP2, SMARCA1, SMARCA4, SMIM19, SNRPD1, SNTB2, SNX1, SNX20, SNX21, SNX5, SOAT1, SOBP, SOCS1, SOCS3, SOD2, SOX7, SP140, SPARC, SPIDR, SPOCK2, SPON2, SPP1, SPPL3, SRGN, SRSF7, SS18L2, SSBP2, SSPN, ST13, ST3GAL1, ST8SIA4, STARD9, STAT1, STAT3, STEAP3, STEAP4, STK10, STK16, STMN3, STXBP6, SUGT1, SYNC, SYNJ2, SYTL2, TANK, TAP1, TAP2, TAPBPL, TASOR, TCEA3, TCEAL7, TCL1A, TDRD3, TEP1, TET1, TFRC, TGFA, TIAL1, TIMP1, TLR1, TLR10, TLR2, TMC8, TMCC1, TMCC3, TMED4, TMED5, TMEM141, TMEM154, TMEM165, TMEM17, TMEM176B, TMEM218, TMEM229B, TMEM237, TMEM258, TMEM35A, TMEM35B, TMEM47, TMEM74, TNFAIP3, TNFRSF1B, TNFSF13, TNIP2, TNK2, TNKS, TNNC2, TNRC6B, TOM1L2, TRAF3, TRAK1, TRAK2, TREM1, TRIL, TRIM45, TRIO, TRO, TRPV1, TSC22D2, TSHZ2, TSPAN33, TSPAN6, TTC23, TTC3, TTF2, TTK, TTLL7, TUB, TULP3, TULP4, TUT7, TYMP, UACA, UBASH3A, UBE2E2, UBE2L6, UBL3, UBN2, UBTF, UBXN2A, UGCG, UGGT1, ULK2, USP13, USP31, UTP14A, UTP18, VAPA, VAPB, VAV1, VCAM1, VCL, VEGFB, VEZF1, VNN2, VRTN, VSIG4, VWDE, WAC, WARS1, WAS, WNT2B, WTAP, WWP1, XCL1, XG, YAP1, YDJC, YIPF1, YTHDC1, ZAP70, ZBED1, ZBED2, ZBED3, ZBP1, ZBTB10, ZBTB20, ZBTB4, ZBTB44, ZBTB8A, ZCCHC12, ZFHX3, ZFHX4, ZFP28, ZFTA, ZFYVE21, ZHX2, ZKSCAN1, ZMYM4, ZNF106, ZNF251, ZNF275, ZNF34, ZNF462, ZNF518B, ZNF519, ZNF521, ZNF532, ZNF599, ZNF618, ZNF662, ZNF677, ZNF703, ZNF704, ZNF827, ZPR1, ZSCAN18, ZXDA, ZYG11B

Column: Table_1.xlsx-Supplementary_Table_1-Unnamed_3
Caption: 304 transcripts showed differential expression (fold change (FC) ≥ 1.5, uncorrected p < 0.05; **Supplementary Table S1**  Click here for additional data file
Genes (208): ACTG2, ADGRE2, AEBP1, AFAP1L2, AHNAK2, ANGPTL1, ANLN, ANO1, ANOS1, APBB2, APOBEC3B, AR, ARMH4, BCL2A1, BGN, C1GALT1, C1QTNF4, CAB39L, CALHM6, CCL20, CCNE2, CD28, CD38, CDH6, CDKN3, CENPK, CHAC2, CHI3L1, CHI3L2, CILP2, CKB, CNKSR2, CNN1, CNTN3, COCH, COL11A1, COL14A1, COL1A1, COL5A1, COL5A3, COL6A1, COL6A6, CPE, CPXM1, CR1, CRABP2, CRYAB, CSN1S1, CTHRC1, CTSC, CTSS, CX3CL1, CXCL3, CXCL5, CXCL8, CYTH3, DACT1, DBP, DNAJB9, DPT, EFHD1, EGFR, ELN, EMX2, EPHA2, EVI5, FAT1, FCF1, FCRL5, FDCSP, FGF7, FGFR1, FHL1, FPR2, FSCN1, FST, GALNT16, GBP1, GCA, GFRA1, GK, GK3, GPC4, GSN, GXYLT2, GZMB, HEY2, HMCN1, HMCN2, HMMR, HS3ST3B1, HSD11B1, HSPB2, IGFBP5, IGFBP6, IL17RD, IL26, IL2RA, IL7, IL7R, INPP5A, IQCN, ITGA11, ITGA7, ITGA8, ITGB8, JAK3, JAM3, KCND3, KCNJ15, KCNJ2, KLRD1, KNL1, LAMA2, LAMB2, LBP, LMNB1, LMOD1, LOX, LRIG1, LRP5, LRRC17, LRRN3, LTBP2, LXN, MAP1A, MATN2, MFAP4, MRGPRF, MS4A2, MTURN, MYH11, MYL9, MYLK, NAMPT, NDNF, NDRG4, NFIA, NPY1R, NQO1, NREP, OLFML2A, PCDH17, PCLAF, PDGFRB, PDGFRL, PDLIM7, PELI2, PENK, PER3, PIR, PKD1L2, PLAC8, PLN, PLXDC1, PNMA2, POLR1F, PPIL1, PPL, PRRG3, PRSS35, PTGDS, PTN, PTPRC, RARRES1, RBM24, RERGL, RIPOR2, RSPO2, S100A12, S100A9, SCRG1, SELE, SELL, SERPINA1, SERPINE2, SLC16A10, SLC18A2, SLC39A8, SLC8A1, SLIT3, SMCHD1, SOD2, SPARC, SPCS3, SPOCK1, SPON2, SPSB1, STARD9, STAT1, STC1, TBX18, TCEAL7, TCF7L1, TEF, TFRC, TGFB1I1, TMEM47, TNFAIP6, TNFRSF21, TPM1, TPM2, TRIL, TSPAN13, UCHL1, VIT, VNN2, XG

Column: Table_3.xlsx-Feuil1-SUPPLEMENTARY_TABLE_3
Caption: modulation of which was well-correlated with each other (Figure 5A, Supplementary Figure S5 and **Supplementary Table S3**)  Click here for additional data file
Genes (80): ARHGDIB, BTLA, BTN2A2, C4BPB, CARD11, CCL2, CCL8, CD1D, CD3D, CD96, CDKN3, CLEC7A, CSF3R, CTLA4, CYP1B1, DOCK8, E2F1, FAM20C, FBXO2, GBP1, GPR171, GPR18, GTPBP4, H4C11, H4C3, HCLS1, HDAC1, HIF1A, HLA-DOA, HLA-DPA1, HLA-G, ICOS, ID2, IFI16, IFITM1, IKZF1, IL1B, IL21R, IL2RA, IL7R, IRF1, JAML, JUNB, LCK, LST1, MAP3K8, MUC1, MYO10, NEDD9, PLA2G2D, PPARD, PRF1, PSMB10, PSMB8, PSMB9, PSME2, PTPN2, RARRES1, RASAL3, RASSF5, RUNX1, SASH3, SELE, SLA2, SLAMF8, SLC39A8, SOCS1, SOD2, SPOCK2, STAT1, TAPBPL, TMEM176B, TNFAIP3, UBASH3A, VAV1, VCAM1, WARS1, WAS, XCL1, ZAP70

Column: Table_3.xlsx-Feuil1-Unnamed_2
Caption: modulation of which was well-correlated with each other (Figure 5A, Supplementary Figure S5 and **Supplementary Table S3**)  Click here for additional data file
Genes (38): ACP3, ARHGAP9, C1QA, CCT8, CD53, CHI3L1, CTSB, CTSS, CXCL6, DOK3, F13A1, FCGR2A, FCGR3B, FCN1, FPR1, FPR2, GCA, GMFG, GPR84, HCK, HLA-C, HP, HSPA6, IL18RAP, LAIR1, LCP2, LOC102725035, MCEMP1, NAMPT, PLAC8, S100A12, SERPINA1, SLC27A2, SLC2A3, SLC2A5, SRGN, TIMP1, TLR1

Column: Table_3.xlsx-Feuil1-Unnamed_4
Caption: modulation of which was well-correlated with each other (Figure 5A, Supplementary Figure S5 and **Supplementary Table S3**)  Click here for additional data file
Genes (80): ADAM8, ADGRE2, AIF1, ALOX5, ATM, B4GALT1, BATF, BCL3, CCL19, CCR2, CD14, CD180, CD2, CD300LF, CD40, CD68, CD86, CLEC4D, CLU, CORO1A, CR1, CST7, CTSC, CXCL1, CYRIB, FCER1G, FCGR2B, FERMT3, FN1, GPR183, HAVCR2, HLA-A, HLA-B, HLA-E, HLA-F, HSPD1, ICAM1, IL27RA, IL6, ITGAL, ITGB2, JAK2, JAK3, JMJD6, LBP, LIG4, LILRB1, LILRB2, LILRB3, MILR1, MT1G, NFKBIZ, PIK3CD, PLA2G2A, PLAU, PLEK, PLSCR1, PRAM1, PREX1, PRKCB, PTPRC, PTPRJ, RAB27A, RAC2, RELB, S100A8, S100A9, SBNO2, SELL, SERPINB9, SERPINF2, SLC11A1, STAT3, STK10, TFRC, TLR2, TNFRSF1B, TNFSF13, TNIP2, VSIG4
